Source: Rummagene, which extracts columns of genes from supplementary tables. Genes are given as human symbols even where the study used another organism, and not in the table's order.

Genes (10): C3, F7, SLC10A4, PROZ, CD1A, SLC25A5, CD4, F8, F3, C4A
Column: sensors-23-01900.nxml--Channel
Caption: beta power. The significance of the difference with p < 0.05 is shown in **Table 4**  Relative power significance test resultsFP1F7T3T5FP2F8T4T6F3C3P3O1F4C4P4O2FZCZPZ

Paper: PMC9966260
